Source: Rummagene, which extracts columns of genes from supplementary tables. Genes are given as human symbols even where the study used another organism, and not in the table's order.

Genes (7): GPR108, CPSF6, EEF1A1, HCLS1, WASF2, CAPNS1, ADM
Column: 13569_2015_31_MOESM1_ESM.docx-0-Gene

Paper: PMC4477606
